Paper: PMC13527163
Gene lists read by software from the paper's tables and supplementary files (Rummagene). Names were converted to human gene symbols, whatever the organism studied; row order is not kept.

Column: v1.xml-TABLE_1-Exposure; v1.xml-TABLE_2-Exposure; v1.xml-TABLE_3-Exposure
Genes (8): MMP1, MMP10, MMP12, MMP16, MMP2, MMP3, MMP7, MMP9
